Gene lists read by software from the paper's tables and supplementary files (Rummagene). Names were converted to human gene symbols, whatever the organism studied; row order is not kept.

Genes (65): PGF EDA2R GDF15 CCL20 LAMP3 TNFRSF1A NEFL ENPP5 OSM AGR2 EGFR IL1RN LILRA5 TNFRSF4 VSIG4 FAP MMP9 MSTN WFDC2 CBLN4 OMG CNTN5 NECTIN2 TNFRSF10B HGF IGFBP7 COL18A1 FABP4 IL15 TNFRSF6B CCL7 MMP12 CD38 MMP10 ADM CD5 TNFRSF12A HAVCR1 CA6 BTN2A1 HPGDS RETN CNTN1 CD274 CANT1 CD300C CD59 ITGA11 TNFRSF11A CD302 IL6 RNASE4 SEMA3F CTSO ITGAV LILRB2 IGFBP2 TNR TNC LTBP2 FOLR1 ANGPTL3 BST2 EPHA1 PLAUR
Column: v1.xml-Table_A2-Protein

Genes (32): WFDC2 CBLN4 TNFRSF1A ICAM3 ENPP5 VSIG4 ITGA11 MSTN LTBP2 OMG GDF15 TNFRSF10B IGFBP2 TGFA CA6 IL15 EGFR EDA2R IL18BP TNFRSF11A TFF3 AREG SPON1 NEFL ANGPT2 CNTN1 EPHB4 TNFRSF6B LGALS9 PLAUR HPGDS ADM
Column: v1.xml-Table_A3-Protein

Paper: PMC13511552
